Paper: PMC11590841
Gene lists read by software from the paper's tables and supplementary files (Rummagene). Names were converted to human gene symbols, whatever the organism studied; row order is not kept.

Column: jitc-12-11-s001.pdf-1-gene
Genes (47): RPL34, RPL19, RPS12, RPS28, EIF3E, RPL22, LEF1, TCF7, SARAF, CCR7, EEF1B2, MAL, RPS18, SELL, RPL13, RPL3, RPS13, RPL5, RPL39, RPS4Y1, RPS23, FXYD5, LTB, RPLP0, EEF2, RPS21, RPL32, RPL4, FLT3LG, RPS8, RPL36, RPS5, RPSA, EEF1G, EEF1A1, RPL29, ANK3, RPL18, RPL12, TSHZ2, RPL10, RPS6, PABPC1, NPM1, RPL11, LDHB, IL7R

Column: jitc-12-11-s001.pdf-2-RPL30
Genes (48): RPS21, TNFRSF4, TRADD, RPL12, FXYD5, RPL13, SOCS2, RPL39, ANK3, TRAT1, RPL10, BCL2, PIM1, EEF1A1, RPL3, RPL36, RPS18, RPL11, RPS4Y1, RPS12, EEF1B2, INPP4B, RPSA, LTB, STT3B, LDHB, RCAN3, AQP3, EEF1G, RPLP0, CISH, FLT3LG, ITGA4, RPL5, RPL32, RPS8, RPL4, GSTK1, DPP4, RPS5, MAL, RPL18, IL7R, RPL10A, EEF2, RPS6, RPL34, CMTM6

Column: jitc-12-11-s001.pdf-3-IL7R
Genes (45): RPLP0, TCF7, NELL2, AQP3, TRADD, RPL3, FLT3LG, RPL11, LEF1, INPP4B, RPS21, CAMK4, TNFRSF25, TRAT1, DPP4, FXYD5, CCR7, CD3D, RCAN3, RPL32, PIM1, CD5, LDHB, MAL, RPL36, RPS18, ANK3, FBXL8, SPOCK2, RPS12, RPL13, CD6, EEF1A1, RPL39, IL7R, CISH, RPS28, RPS8, RPL34, ADAM19, GSTK1, GZMK, BCL2, FAAH2, IL32

Column: jitc-12-11-s001.pdf-4-PCED1B-AS1
Genes (47): GIMAP7, PBXIP1, FLT3LG, CXCR6, CD3E, HINT1, GSTK1, EMB, GZMH, CD52, CD5, CRIP1, S100A4, ANXA1, CD4, INPP4B, PTPRCAP, GZMK, LIME1, HNRNPLL, CD99, RORA, CTLA4, ITGB1, ITM2A, FXYD5, AHNAK, LCK, GZMA, TC2N, OCIAD2, RPS19, CD3D, MZT2A, APOBEC3H, SPOCK2, CXCR3, PDCD1, CD3G, LAT, THEMIS, IL2RG, CD2, CAMK4, TLE5, ICOS, PLAAT4

Column: jitc-12-11-s001.pdf-5-SIT1
Genes (44): GALM, ADAM19, NPDC1, SPOCK2, CD3D, CD6, ICOS, IL32, CD27, CD4, STING1, IL2RA, LTB, INPP4B, CPNE7, CD5, CD3G, RTKN2, SIRPG, CD28, ATP6V0E2, SELL, PCLAF, FCMR, SUSD3, PBXIP1, LAT, LCK, TNFRSF25, CD2, FAAH2, MAP4K1, FOXP3, TRAT1, DUSP4, TSHZ2, TBC1D4, AQP3, LEF1, ITM2A, ST8SIA1, TOX2, HNRNPLL, ZNRF1

Column: jitc-12-11-s001.pdf-6-TIGIT
Genes (45): TLE5, SIRPG, CD27, PCSK1N, CASK, IL32, NPDC1, TNFRSF4, STAM, RACK1, FXYD5, IKZF2, NELL2, CAMK4, CCR7, TNFRSF18, RPL32, FIRRM, AQP3, CD28, LDHB, CD3D, PBXIP1, DUSP16, FCMR, F5, FLT3LG, ICOS, HAPLN3, TBC1D4, EEF2, PIM2, RCAN3, FBLN7, LEF1, MAL, FAAH2, PLCL1, RPL11, TCF7, DGKA, RPS8, SARAF, CTLA4, CD8B

Column: jitc-12-11-s001.pdf-7-PRKCQ-AS1
Genes (49): RPL32, RPSA, LTB, RPL18, RPL30, RPL13, FLT3LG, RPL34, RPS12, CD8B, RPS15, FXYD2, SELL, RPS8, EEF1A1, RACK1, RPS13, EEF1B2, RPL36, NELL2, RPL28, RPL11, RPL18A, RPS5, RPS25, RPS3A, RPLP0, RPS6, RPL5, LDHB, RPL12, LEF1, RPL10, RPL19, RPS28, RPS14, IL7R, RPS23, RPL3, BACH2, RPL10A, CISH, RPS18, CD8A, RPL29, RPLP1, RPS15A, CAMK4, BCL2

Column: jitc-12-11-s001.pdf-8-LSR
Genes (44): CD3G, CCL5, TRADD, RPL32, CD8A, CD3E, GZMK, PIM1, NSG1, CD8B, GPR171, TCF7, JUN, DPP4, RPS8, RPL5, CD27, BACH2, PIM2, PDE3B, RPSA, RPS25, EEF1A1, CCR7, RPL3, SPOCK2, ITM2C, RPL10A, RPS21, GZMA, RPL14, RPS6, CD2, CD3D, IL32, NPDC1, RPL34, ITM2A, RPS12, RPS18, RCAN3, RPL28, RPL13, RPS14

Column: jitc-12-11-s001.pdf-9-TC2N
Genes (46): EEIG1, CD8A, CD6, SEPTIN9, KLRK1, PLAAT4, GYG1, HMGB2, CD52, ADGRE5, TUBA4A, IL7R, CXCR6, RPS15A, ZNF683, GZMH, CD69, FYN, GZMM, CD3G, THEMIS, TBCD, APOBEC3G, CD3E, CAMK4, RBL2, LIME1, PTPRCAP, CD3D, PPP1R16B, CD96, CXCR3, LAT, GNLY, EZR, TSC22D3, CD8B, SARAF, DNAJB1, FGFBP2, LCK, LAG3, LEPROTL1, IL32, EVL, ZFP36L2

Column: jitc-12-11-s001.pdf-10-ITM2C
Genes (41): CD3G, C12orf75, C12orf57, P2RY8, S100A4, IL32, CD99, RPS3, CD3D, KLF2, CST7, TSC22D3, LAT, EEF1A1, PRSS23, RPL23A, RPS4X, THEMIS, CD2, GZMB, ZFP36L2, RPL14, TXNIP, RPS27, LCK, LYAR, LIME1, PRF1, NKG7, CD6, IL7R, SPOCK2, HOPX, SYNE2, MYBL1, FCRL6, KLRB1, CCL5, PTPRCAP, KLRG1, CD3E

Column: jitc-12-11-s001.pdf-11-GZMM
Genes (47): RPL28, RPS27A, CD7, NKG7, RPS12, MYBL1, RPS27, CCR6, PRF1, NCOR2, DPP4, BCL2, CISH, LTK, LAG3, RPL3, RPL26, GZMK, RPS25, AQP3, RPS14, SYNE2, RPS18, FLT3LG, SLC4A10, LTB, NR1D1, CAMK4, RPS6, RPL13, KLRK1, LYAR, CTSW, TNFRSF25, KLRB1, KIF5C, CCL5, SYTL3, IL7R, CXCR6, RPS15A, CD52, RPS2, KLRD1, RPS3A, TXNIP, SYNE1

Column: jitc-12-11-s001.pdf-12-NCR3
Genes (46): RPS18, KLRD1, SPOCK2, RNF157, RPL13, KLRC2, AOAH, IL32, SLAMF1, TRAT1, TTC39C, RORA, NKG7, RUNX3, HPGD, CTSW, TC2N, SATB1, OXNAD1, SYNGR1, RPL3, FGFBP2, TLE1, RPLP0, PERP, RPLP1, CST7, CD247, RPL28, SYNE1, EEF1A1, CD3D, TMIGD2, CMC1, KLRC4, RPL32, GZMM, KIR3DL2, RCAN3, CCL5, ATF7IP2, GZMH, PDE4D, GPR171, RPS12, CD3E

Column: jitc-12-11-s001.pdf-13-KLRK1
Genes (50): SUN2, KLRB1, H3C2, PTPRCAP, H2AC14, TOP2A, PLAAT4, SYNE2, PYHIN1, FYN, GNLY, H1-4, H2AX, H1-5, FCRL6, KIR2DL3, RRM2, CD7, SGCD, H4C3, NUSAP1, TUBA1B, KLRC3, TYMS, H2AC13, GZMA, H3C4, CD8A, MCM7, HMGB2, C1orf21, EVL, PPP2R5C, APBA2, TBX21, TK1, CD3E, H2AC17, DUT, PCLAF, GZMB, CENPF, ZBTB38, PAXX, MKI67, STMN1, PRF1, HMGN2, KLRF1, H2AZ1

Column: jitc-12-11-s001.pdf-14-HMGB1
Genes (51): MATK, TPX2, CLIC3, SH2D1B, KLRD1, H2AC11, GZMA, CENPU, CARHSP1, SMC4, CDT1, H3C3, KLRC1, CKS2, ZWINT, DDIT4, CTSW, TXK, ASPM, XCL2, KLRF1, ASF1B, ANP32B, H2AC16, FGFBP2, H2AZ2, NKG7, MYBL2, CD7, GZMB, AOAH, UBE2C, CD247, GNLY, PTTG1, CST7, XCL1, KLRB1, TMPO, SPON2, NASP, MCM3, CENPM, PCNA, PTGDS, PRF1, MCM5, UBE2S, IDH2, CKS1B, IL2RB

Column: jitc-12-11-s001.pdf-15-RUNX3
Genes (49): SH2D2A, PRSS23, SERPINA1, CMC1, IFI30, SERPINB2, HOPX, NPC2, CCL5, TYMP, CCL3, EVL, CYBB, TXNIP, KIR2DL1, TTC38, CCL2, LYZ, PID1, TMIGD2, FCN1, MAFB, C1orf162, IFNGR2, GZMH, ADGRG1, CCL4, THBS1, TIMP1, PLAAT4, PYHIN1, KLRK1, BLVRB, CST3, RETN, MS4A6A, APMAP, S1PR5, IL1B, AIF1, GZMM, MCTP2, KIR3DL1, ZAP70, CD14, SYNE1, HLA-DRA, GRN, VCAN

Column: jitc-12-11-s001.pdf-16-CXCL2
Genes (47): KYNU, CD36, S100A6, CTSL, CXCL1, HLA-DRB1, NPC2, PSAP, FN1, COTL1, CCL20, CTSB, FBP1, C1QC, AP1S2, FCGRT, LGALS1, IFI27, PLTP, SLC39A8, GLUL, NLRP3, CXCL3, IFI30, CEBPD, MARCO, SPP1, SPI1, C1QB, JARID2, TGFBI, APOE, CD68, S100A9, CST3, APOC1, CXCL2, RNASE1, CD163, S100A11, FABP5, FTL, C1QA, MARCKS, CTSZ, PLXDC2, CCL4L2

Column: jitc-12-11-s001.pdf-17-HMOX1
Genes (48): CXCL8, MSR1, CCL3, VSIG4, LIMK2, BCL2A1, SLC39A8, FPR1, ALOX5AP, CSF3R, TREM2, S100A8, CLEC4E, NAMPT, STAB1, IL1R2, LGMN, S100A12, S100A9, ANP32A, SLC25A37, FMNL2, GRN, AQP9, NLRP3, HAMP, TNF, MITF, IFITM2, LRMDA, G0S2, CD14, PHACTR1, EPB41L3, NCF1, SOD2, SAT1, EXT1, GK, IL1RN, COXFA4L3, CFD, CCL4, TNFAIP6, FCGR3B, LYVE1, TREM1, IRAK3

Column: jitc-12-11-s001.pdf-18-FTH1
Genes (48): NR4A3, DDX60L, CD1C, HLA-DMB, MTHFS, S100B, LYZ, KCNJ15, SAMSN1, ALDH1A2, HDAC9, CST3, CD86, FCER1G, IFITM3, NFKBIZ, RNASE6, HLA-DPB1, PLEK, LGALS2, GSN, HLA-DRA, HLA-DQA1, SPINT2, VMO1, CD74, LST1, TLR2, HLA-DRB5, FCGR2B, HLA-DQB1, TNFAIP3, TMEM154, CCSER1, CLEC10A, CXCL16, CMTM2, HLA-DMA, RGS10, HLA-DRB1, CPVL, CSF2RA, AREG, PPA1, HLA-DPA1, HCK, TACSTD2, C1orf54

Column: jitc-12-11-s001.pdf-19-CDK2AP1
Genes (47): KRT5, PTPRS, RHEX, P2RY6, ALCAM, TPM2, WDFY4, DERL3, NIBAN3, TRAF4, TCL1A, SCT, CTSH, MZB1, TSPAN13, IDO1, COBLL1, SERPINF1, IL3RA, LAMP5, BASP1, PLD4, BCL11A, MS4A6A, CLEC4C, DRD4, GRN, IRF4, MPEG1, CDKN1A, MAP1A, SMPD3, SHD, JCHAIN, TSPAN33, LILRA4, FCER1A, PTCRA, SPIB, ADAM19, AFF3, FGL2, LRRC26, LAMP3, DAPP1, FLT3, ZFAT

Column: jitc-12-11-s001.pdf-20-RGS7
Genes (36): SEMA7A, JCHAIN, DERL3, SLC35F3, SPATS2, MYO1D, COBLL1, IRF4, MKI67, GAB1, CBFA2T3, RRM2, CD27, PLXNA4, POU2AF1, CEP128, EPDR1, SRPRB, FHIP1A, GNG7, DENND5B, CD79A, PPP1R14A, MZB1, GPM6B, SETBP1, AQP3, TPD52, RASD1, RHEX, PTCH2, TNFRSF17, TXNDC5, MYBL2, PHEX, DCC

Column: jitc-12-11-s001.pdf-21-RALGPS2
Genes (46): CD74, VPREB3, FCRL5, RBM38, RALGPS2, CD79A, PLEKHG1, YBX3, CPNE5, EAF2, GNG7, BLNK, CD19, BACH2, MS4A1, CHPT1, NT5DC2, MEF2C, HLA-DQB1, CD37, LAPTM5, HLA-DRA, BLK, BANK1, ST6GALNAC4, HLA-DQA1, CD79B, RAB30, CCR7, ADAM28, P2RX5, EZR, TCF3, HLA-DPA1, EBF1, HLA-DPB1, RPS5, ABCB9, NIBAN3, RUBCNL, MGAT5, CHPF, AFF3, SNX9, TNFRSF13C, RCSD1

Column: jitc-12-11-s001.pdf-22-COBLL1
Genes (50): CCN1, EGFL6, MT1E, CEMIP, MT2A, RARRES2, IGFBP4, HLA-DRB1, MT1X, KRT8, HP, ID1, ITLN1, SERPING1, MGP, CCDC80, C1S, COL19A1, KRT7, PLAT, COL1A2, COL3A1, PTGIS, DES, CCSER1, KRT18, PDLIM1, PLA2G2A, CFB, FCMR, SPARC, TIMP1, C3, ID4, FCRL1, PDE7A, RPL18A, RPL8, SERPINE1, SLPI, PRG4, NNMT, TM4SF1, COL1A1, IGFBP6, TCF4, KRT19, UPK3B, MT1G, RARRES1

Column: jitc-12-11-s001.pdf-23-TNFRSF12A
Genes (8): SERPINB2, S100A16, EFEMP1, CALD1, ERRFI1, RHOB, MT1M, HAS1

Column: jitc-12-11-s001.pdf-24-gene
Genes (47): CMPK2, PIM1, MAP3K8, SLFN5, NFKB1, PNPT1, MX1, RPL37A, RPL13A, EHD4, IFIT5, IFIT1, APOL6, WHAMM, PPP1R14B, HECA, ISG15, DUSP8, IRF7, IFI44L, RPS20, SAMSN1, IFIT3, RPL38, HLA-G, ADAR, RSF1, MT1X, RELB, BHLHE40, OAS3, RHOH, N4BP1, DUSP5, JUND, MX2, MT1E, HLA-B, RSAD2, MT2A, OASL, MT1G, PDE4D, RPS29, BCL3, RPLP2, RPL27A

Column: jitc-12-11-s001.pdf-25-OASL
Genes (47): MT1X, MX1, HIPK2, JUND, ISG15, MCL1, HLA-B, FNDC3B, RUNX2, UBE2J1, RPS29, UBE2Q1, OASL, IFIT1, TRIB1, JMY, RPS20, MT1E, JCHAIN, RPL38, RPL37A, MTHFD2, DUSP5, CHST12, TRIM25, RHOQ, NAMPT, FKBP11, EHD4, UBALD2, RPS2, IFIT5, ELL2, OAS3, HLA-G, TNFSF10, EIF2AK2, RPL13A, LGALS1, HECA, IFIT3, IRF1, GSTM1, MBD2, AQP3, RTCB, SLC7A5

Column: jitc-12-11-s001.pdf-26-MAP3K8
Genes (54): NFAT5, NFKB1, RPLP2, BHLHE40, IFIH1, SLFN5, SLC7A5, CMPK2, IFIT1, RPL13A, RSAD2, RIGI, RPS29, GSTM1, BCL3, RPL37A, MX1, UBA52, SAT1, DUSP5, HERC5, IFIT3, NR4A3, SAMSN1, DUSP8, TENT5C, PNPT1, MX2, PALM2AKAP2, GNG2, MT1F, OASL, HLA-G, IRF1, RPL27A, RPS27, DENND4A, CD69, PARP14, CCR7, RPS16, IFIT2, RELB, PIM3, MT2A, CD274, RFTN1, HES4, NFKBIZ, IRF7, MT1G, EHD4, RPS20, IER5

Column: jitc-12-11-s001.pdf-27-ABTB2
Genes (51): DENND5A, NFKB1, MAP4K4, IFIT3, GBP5, MYO1E, SOCS3, IFIT5, LCP2, OASL, INHBA, NR4A3, RAPGEF1, ZC3HAV1, RIGI, PMAIP1, PTGS2, HERC6, STAT4, GBP1, CCL3L1, GSTM1, PARP14, ZNFX1, GPBP1, RIN2, ETV6, OAS2, IFIT2, ISG15, GBP4, EXT1, GTPBP1, PELI1, RSAD2, MREG, CCL3, ALCAM, CXCL10, ACOD1, WARS1, EREG, PLAUR, RGS1, PALM2AKAP2, TRAF1, ETV3, CXCL11, PPP1R15A, IFIH1, DUSP5

Column: jitc-12-11-s001.pdf-28-TNF
Genes (15): SPRED1, IL15, IL1B, TAGAP, NRP2, MDM2, INHBA, FNIP2, ISG20, LIPA, CCL4L2, NOCT, OTUD1, GPR183, CDK14

Column: jitc-12-11-s001.pdf-29-ISGs
Genes (20): GBP4, ADAR, STAT1, IRF3, IRF9, IRF1, SP110, ISG15, MX1, IFIT2, IFI35, IFIT1, IFIT5, EPSTI1, IFIT3, IRF7, STAT2, OASL, EIF2AK2, OGFR

Column: jitc-12-11-s001.pdf-29-Cytotoxicity
Genes (8): GNLY, PRF1, GZMH, GZMB, GZMA, GZMK, CTSW, GZMM

Column: jitc-12-11-s001.pdf-29-Neoantigen-reactivity
Genes (32): CARS1, GPR68, NSMCE1, LAYN, CLIC3, SLC1A4, ASB2, PTPRCAP, ACP5, HMOX1, CXCR6, ADGRG1, KIR2DL4, PTMS, ENTPD1, HTRA1, ABI3, NDFIP2, LAG3, NKG7, GZMB, CD8A, CD8B, ITGB7, CD70, CTSW, PLEKHF1, LRRN3, TOX, ATP10D, CCL4, GALNT2

Column: jitc-12-11-s001.pdf-29-M1
Genes (15): IL1B, IRF1, TNF, IDO1, CXCL10, IL1A, CXCL11, CD86, CCL5, CCR7, IL6, CXCL9, KYNU, CD40, IRF5

Column: jitc-12-11-s001.pdf-29-M2
Genes (34): VEGFC, MMP19, VEGFA, WNT7B, IL4R, CD276, EGF, CLEC7A, CCL18, MSR1, TGFB2, MMP14, VEGFB, FN1, TGFB1, CTSD, TNFSF8, CCL24, VEGFD, MMP9, CTSA, CCL4, CTSB, CTSC, FASLG, CCL22, LYVE1, IRF4, VTCN1, CCL13, CCL17, TGFB3, TNFSF12, CCL20
